Paper: PMC7938756
Source: Rummagene, which extracts columns of genes from supplementary tables. Genes are given as human symbols even where the study used another organism, and not in the table's order.

Column: Table_1.docx-0-Gene_symbol
Caption: > 0.25 were applied for TIM-3. Finally, 733 genes were significantly correlated with TIM-3 (**Table S1**)  Click here for additional data file
Genes (578): FYB1 AGPAT3 LAPTM5 TYROBP GIMAP5 CD300C ABLIM3 MYOM3 AIF1 ARSB HLA-DQA2 SNX29 ITGB2 SEMA5B PILRA CXCR6 ARHGAP42 KRABD3 GPR34 SLC15A4 HMOX1 C3AR1 BDH2 HCLS1 PICALM SLC22A4 SIGLEC10 SMPDL3A UGT3A1 FCGR3A ANO6 MAP3K14 KLF6 SLC5A12 CNEP1R1 CFAP96 ZNF611 PRF1 TNFAIP6 SIGLEC14 C2orf15 RBP5 RCBTB2 TINAG CYP4V2 TNIP1 RSPH14 PECAM1 C5orf15 SIGLEC1 SIRPA HHLA2 ADPRH FCGR2A CLTRN LILRB1 GZMK TLR1 HLA-DMA SLC22A2 NNMT MGAM IVNS1ABP SIGLEC8 RGS14 IFNAR2 CASS4 PTTG1IP HLA-DPB1 ARHGEF28 HLA-A ANKRD33B C5AR1 TLR4 ENPEP CYBB GSAP CTSO THEMIS2 TRIM69 CSF1R DOCK8 CCDC198 TLR7 NAT8 SKAP2 SLC35F6 KL CTSS POU3F3 CMBL IL18BP ENPP2 PTER PDGFD FCER1G CRYAB KHK STOM TGOLN2 USP2 CPNE8 HRH2 ITGA1 FKBP15 FRZB DIPK2B RGS1 SLC22A5 BTN2A2 MS4A7 CD300LF DDO APBB1IP CCR1 ANXA4 MAPRE2 SPATA18 PKHD1 HLA-DQA1 ERAP1 AGBL3 GLYAT DARS1 VSIG4 BIVM-ERCC5 BKGD FASLG VAMP5 PBLD METTL9 GIT2 SLC17A3 DEPP1 LST1 SAMHD1 UGT2B7 GIMAP4 MILR1 TMEM140 HAVCR1 TAL2 TGFBR2 HOXA4 TFEC TM6SF1 CD68 CRIM1 APOL3 LRP2 OGDH GALNT11 SULT1C4 CD74 SPAG4 SIGLEC9 AOC1 SAMD3 KLRK1 GIMAP2 FPR3 RNASE6 S1PR1 SAMSN1 GIPC2 APOLD1 CALHM6 TMCC1 CNPPD1 GPR4 SLC16A4 SLC28A1 PPM1M IGSF6 FAHD1 PLXDC2 TNFSF12 ABCA1 COL23A1 ACSM5 ENG CX3CR1 FBXL5 BTN3A2 RAB29 BNIP3 HIPK2 RAB42 NLRC4 RAB11FIP5 SAMD9L MAP3K7CL MTRR FLT1 TREM2 NFAM1 SLC15A3 QRFPR SLC9A9 RASSF4 ARHGAP24 NEK6 LDHA FAS VIM HFE ABI3 GAL3ST4 BLOC1S5 HPCAL1 ADA2 FLVCR2 TLR2 MAT2B EXOC3L2 TSPAN12 NRIP2 GAREM1 CFLAR BMP2K LDB2 ACMSD ETS1 RBM43 SLC6A3 FGL2 MPP1 LGALS2 C1orf54 C1QA SLC17A4 GIMAP1-GIMAP5 HOGA1 SLC2A5 LRRC25 CYLD INSIG2 TMEM106A SLC7A7 STARD8 DLEU7 FAM114A2 MSRA CRYZ FLT4 SNX3 SLAMF8 CRYL1 EPB41L4A CX3CL1 BBOX1 PPP2R3A ARHGAP30 CYREN DAB2 MYCT1 RHOBTB1 RP2 VASH1 CD200R1 ZNF189 CD93 APLN CLEC18C IL12RB1 VWF HLA-DMB HSD3B7 DENND1C RAB8B PSAP LILRB4 MGLL CD48 IKBIP COTL1 HS1BP3 EGLN1 SLC2A9 CRTAM TMEM174 GIMAP8 SNX2 WASHC4 ADAP2 FASTKD3 MLYCD DRAM1 VEGFA EVI2A NPL GIMAP1 RNF135 FPR1 ACADM NR1H4 MIA2 ALOX5AP SLC25A30 NHEJ1 ITGAX GBA3 GPD1 SEC14L6 FEM1C FMO1 SLC22A11 POFUT4 LRRC19 MS4A6A AGXT2 PLEKHA2 TNFAIP8 ACADL GBP4 LCP2 ITM2B TMEM91 PDZK1IP1 HLA-E CD86 GLRX FAM149A HLA-DRA KIAA1191 RNF13 SLC31A2 PCDH12 MIOX SCARF1 C1QC CUBN TNFRSF9 PKD2 SLCO2B1 SNX10 PLEKHO2 SLC37A4 SLC47A1 CDH6 DYSF ARHGAP25 BIVM CMKLR1 KBTBD11 IGFBP7 SLC16A12 MFAP3L RIT1 HCK DMGDH ST8SIA4 PRKN PHYKPL FHL5 EPAS1 PTH2R ITGAV TIE1 NPR3 SEC14L1 HLA-DRB1 CLEC4A BHMT2 PDZK1 CLEC18A DOK2 GNAI2 SH3BP2 TMEM273 SCIMP UBA5 CANX TMED5 SOD2 CDH5 DOCK4 FCGR2B CYP2J2 PIK3R5 CLEC14A EGLN3 B2M SLC11A1 IL10RA ARL6IP5 MFAP3 GALNT14 FOXJ3 BHMT CYB5A ALPK2 TMEM176B RALB CLEC18B MAOB SLC23A3 GPX3 F8 TBC1D19 ADGRL4 SYNPO SMTNL2 NOX4 FZD4 LILRB2 AVPR1B ABHD6 SLA PFKP ECSCR CD4 NR3C1 GGTA1 CD163 HCST ATG4C RETREG1 ARL2BP HNMT SIGLEC7 SPP1 HILPDA GPR65 TBXAS1 ENPP3 CD300A WIPF1 P2RY13 FMNL3 SLCO4C1 TMEM200A EHHADH MAF INSR TNFSF13 GPR183 GIMAP6 BNIP3L RNF130 SH2B3 CCR5 SLC6A13 GRB10 FLI1 SLITRK4 HLA-B TMEM38B ADORA3 MYO9A ZNF366 HLA-DPA1 FBXO17 MPEG1 SLC6A12 VCAM1 ACAA2 TRABD2B TMEM176A PRKAA2 PTAFR SLC17A1 IFI30 MSR1 CCL4 TNS3 NCEH1 CSF2RA LIPA CD53 BCO1 USH1C GPR82 PIK3AP1 CDK18 HADHA SLC43A2 CALCRL LAP3 CD70 ZNF395 HECW2 RB1 PALM2AKAP2 IMPA2 GLS RGL1 TLN2 LEPROT CLIC4 MFNG CXCR4 SNRK GPR84 TMEM37 PLA2G15 ANKRD13A NRP1 MFSD1 C1QB TRIM22 CLRN3 CREBL2 RNASET2 HLA-DOA SLC3A1 KANSL1L TLR8 SLC7A9 ASPA STK32B COXFA4L2 SPI1 C1orf162 FCHO2 SPART TSPAN33 GUCY1B1 CNN3 UGT1A9 GAL3ST1 CDC42SE2 GNGT2 GZMH LY86 ZNF320 BTN3A1 TEK DNAJB9 KSR1 BTN3A3 PFKFB3 ARRB2 UGT2A3 VPS26C CNDP2 RAB11FIP3 ANGPT2 CYTH4 APOBEC3G FCGR1A HVCN1 SELPLG ANGPTL4 TICAM2 HNF1B MS4A4A JAK1 SLC22A13 GIMAP7 CSF1 SLC5A10 LEPROTL1 TNS1 ACSM2A EMCN CD226 MEF2A LAIR1 BBS12 TCN2 BICC1 GAS2L3 TLR3 KDR ACAD11 CCDC89 TM4SF18 NECAP2 CLCN5 TPP1 GLB1L ESM1 ROBO4 TRIM38 TIPE2 TNFRSF1B PLIN2
